Gene lists read by software from the paper's tables and supplementary files (Rummagene). Names were converted to human gene symbols, whatever the organism studied; row order is not kept.

Genes (10): AWAT2, CMC2, DGAT2L6, ENY2, FBXO8, HMCES, NSL1, OSTC, SDHAF3, VPS29
Column: jnnp-95-11-s001.docx-2-Unnamed_0

Paper: PMC11503208
